Paper: PMC11003673
Gene lists read by software from the paper's tables and supplementary files (Rummagene). Names were converted to human gene symbols, whatever the organism studied; row order is not kept.

Column: pone.0300437.s001.xlsx-Healthy_conrols_and_OSCC-Unnamed_0
Genes (21): KRT20 KRT23 KRT14 KRT25 KRT9 KRT19 KRT15 KRT5 KRT26 KRT24 KRT27 KRT1 KRT4 KRT31 KRT17 KRT3 KRT32 KRT18 KRT7 KRT10 KRT16

Column: pone.0300437.s001.xlsx-Healthy_conrols_and_OSCC-Unnamed_8
Genes (18): RPS5 RPS18 RPS13 PSMD1 RPS17 RPS16 RPS25 RPS23 RPS15 RPS29 RPS26 RPS24 RPS21 RPS19 FAU RPS20 RPS28 RPS27
